Paper: PMC13745336
Source: Rummagene, which extracts columns of genes from supplementary tables. Genes are given as human symbols even where the study used another organism, and not in the table's order.

Column: v1.xml-TABLE_1-Treatment_targets; v1.xml-TABLE_2-Targetprotein
Genes (8): CASP3, JAK2, JAK1, BCL2, EGFR, SOCS1, STAT3, BAX
